Source: Rummagene, which extracts columns of genes from supplementary tables. Genes are given as human symbols even where the study used another organism, and not in the table's order.

Genes (233): SERPINB9, RUNDC3B, CXCL10, MACF1, NUP58, BIRC5, CNGA3, RBMS3, RIN2, HTATIP2, ZNF540, IER3, YPEL2, YPEL4, MAP7, KCNE3, MED13L, SELENOP, ETS2, ERG, CD74, STAB1, PDK4, TMEM176B, CDC14B, F3, PACRG, SLC44A5, CTHRC1, CYBA, CMYA5, ZNF207, MSI2, SPINT2, LOX, SCG5, DOCK2, SLC25A18, IKZF1, CLDN10, SRGN, C1QTNF4, IRX5, FNBP1, CHD3, KCNN3, IGFBP5, INSIG1, PLK1, ADIRF, ANKRD35, COXFA4L2, DHRS3, MAPT, GFAP, ZNF662, DOCK1, ADA2, ZCCHC7, MFAP3L, CMTM5, SGIP1, TMEM144, CACNA1A, RASGEF1A, HAVCR2, AQP4, NEBL, PTPRC, ATP1B2, DCLK2, SYNPO, KLHDC1, FRZB, ZFAND6, RBP1, NUMB, GPLD1, AVEN, ELL2, COL1A1, RNASE6, HIVEP2, SPOCK2, TNFSF13B, N4BP2L1, NRXN1, PLXNC1, GABRB1, PTGDS, AMER2, ITSN1, CRYAB, PDE8B, VWF, NSD1, KLF9, NFKBIA, GRB10, MBP, H1-0, ERBIN, HEYL, FOXO1, AMPD3, CD53, DTNA, SYK, CYYR1, DACT1, CTNNA2, PHACTR3, TOP6BL, SERPINB1, ZBTB20, EVI2A, CTSB, PDGFD, CHST15, ADCYAP1R1, PRDM16, MTA2, ICAM1, SEMA5B, TAGLN, SEZ6, NALF1, ARHGEF4, OLFML3, ADARB1, SGK1, CDK13, AEBP1, SRGAP3, WIPF3, LPCAT2, PREX2, PPP1R14A, NRXN2, ALDH1A1, MBNL2, LMO3, CBX2, EPB41L3, TVP23A, ERBB4, KBTBD11, FRMD4A, TCF3, NPM1, OTUD1, COL1A2, ECRG4, CLDN11, PAPLN, CCDC91, ASS1, SLC25A27, MIA2, PLBD1, DIRAS2, WWTR1, INPP5F, LMO2, WWC1, APOLD1, TSPYL5, DNAJA4, LRRC2, CD14, EDNRA, PDZD2, RCCD1, LYN, RIMS1, LCP2, GMPS, SYNPO2, SERPINA3, DTX4, CHI3L2, PLPPR5, ATP1A2, PLXDC1, HSPA2, SORL1, KIF1A, AQP1, RNF135, RASAL2, SPG7, CXCL2, MT3, ALOX5, ASXL2, DEPDC1, NDRG2, RASSF4, SERP2, IFI27, SCN8A, NFE2L3, QPCT, DSCAML1, CREM, SLC16A3, ESRRG, C1RL, CTSZ, GABBR1, NSUN7, GLDN, OGFRL1, KCTD12, FGFR3, NKX3-2, RNASET2, TENM4, BCL6, RNF112, TJP2, SLC44A3, GJA3, PLSCR4, SATB1, FRMD5, TRIM13, CEBPD, CORO1A, RARA, FCGBP, GRAMD2B, SERPING1
Column: pone.0094045.s008.txt--UCSC_RefGene_Name_0
Caption: The intersection between these gene sets demonstrated 238 differentially methylated and differentially expressed genes (**Table S1**)  List of differentially methylated and differentially expressed genes. (TXT)  Click here for additional data file

Paper: PMC3984100
